Paper: PMC8774754
Gene lists read by software from the paper's tables and supplementary files (Rummagene). Names were converted to human gene symbols, whatever the organism studied; row order is not kept.

Column: diagnostics-12-00129.nxml--Genetic_Defect
Caption: The axonemal asymmetry in PCD patients ranged from 38 to 68% (**Table 2**)  Summary of diagnostic tests and CCI of PCD patients according to axonemal asymmetryNot identifiedDNAH9DNAH5TTC25DNAAF1RSPH1DYX1C1DNAH11
Genes (7): DNAH5, DNAAF1, DNAAF4, ODAD4, DNAH11, RSPH1, DNAH9
